Paper: PMC8630683
Gene lists read by software from the paper's tables and supplementary files (Rummagene). Names were converted to human gene symbols, whatever the organism studied; row order is not kept.

Column: Table_1.docx-0-Gene
Caption: Click here for additional data file
Genes (20): AIM2, CGAS, DDX60, IFIH1, NLRC4, NLRP3, NOD1, NOD2, RIGI, TLR1, TLR10, TLR2, TLR3, TLR4, TLR5, TLR6, TLR7, TLR8, TLR9, ZBP1

Column: Table_1.docx-1-Gene
Caption: Click here for additional data file
Genes (20): BCL10, CARD9, CHUK, IKBKB, IRF1, IRF3, IRF7, MAL, MAVS, MYD88, NFKB1, NFKB2, RIPK2, STING1, TAB2, TAB3, TBK1, TICAM1, TRAF3, TRAF6

Column: Table_1.docx-2-Gene
Caption: Click here for additional data file
Genes (18): CASP10, CASP3, CASP7, CASP9, GSDMD, GZMB, IFNA1, IFNA2, IFNB1, IFNG, IL12A, IL12B, IL18, IL1A, IL1B, IL23A, IL6, TNF
